Gene lists read by software from the paper's tables and supplementary files (Rummagene). Names were converted to human gene symbols, whatever the organism studied; row order is not kept.

Genes (11): PPARA, LPL, GAPDH, FABP4, PNPLA2, LIPE, CPT2, MT-CYB, ACTB, CPT1A, FASN
Column: fphys-12-684426.nxml--Genes
Caption: sequences used in the current study were all obtained from GenBank and shown in **Table 1**  Primers list in this studyPPARγC/EBPαA-FABPACCFASNLPLATGLHSLPPARαCPT1ACPT2GAPDHCYTBACTB

Paper: PMC8258255
